Gene lists read by software from the paper's tables and supplementary files (Rummagene). Names were converted to human gene symbols, whatever the organism studied; row order is not kept.

Genes (1038): C1QTNF1 NEK6 PTPN7 PID1 PTGER2 ACO1 CYP2F1 ARFGAP2 MSRA SGMS1 CD84 RETN P2RX5 SRPX2 ARID4B LIPA HMGCL MEIS1 KLB SERPINE1 PDHX FOS MT-CO2 GABRB3 TXNIP EIF3I CCL2 TREM2 SLC2A4 PLOD1 PGK1 CLU COL6A3 TMBIM1 PEX11A PRPS1 ZFTRAF1 MACROD1 BST1 BTD PLEKHO2 COL6A1 ADAMTS5 HSD17B12 LMO1 SAMM50 GPNMB THAP4 TIMP4 PSMA6 MBD3 MEIS2 PITHD1 SOD3 LSS TRAPPC11 SYCP3 SUCLG2 MRPL17 MMGT1 OAF H4C6 NAA20 RNF24 NSDHL ITGAX AMD1 DLAT MPEG1 ST3GAL2 BBLN ENPEP APBA3 DLD SCTR MOGAT1 KYAT1 EFEMP1 APOC3 UQCR10 MRC1 RAB13 SPN IL6 SIRPG COL1A1 H2AC18 GAS7 H2AC19 ADISSP RORC SH2B2 OR5M3 MCM2 HPGD UBTD2 COMMD4 PSMB5 NDUFV3 VASN STAT6 ACTR1B TRAIP LYVE1 DOCK11 RWDD1 HMOX1 ASNS FCGR2A PRKCD NAAA RGS7 CD83 SC5D SLC13A3 AIFM1 KIF21B COL6A2 CD86 RASSF6 PRELID3B DDO PLCE1 SAA4 P4HA2 PROS1 SOD2 MAPK8IP1 GCLM CCL7 FSTL1 AMY2B NDUFS6 ABHD5 FAM20C GLB1 LAT2 CLDN22 ANPEP PEX5 PRDX3 ENDOU BATF3 NINJ1 CLPP OAT PLAUR TIMP1 LOXL1 MERTK GNB2 IFITM1 NDUFS7 GNB4 LCP1 LEP LDHA CAVIN1 H2AC8 TUBG1 PRKRA QDPR CLIC4 CYP4V2 ALOX5AP SPRED1 TST UQCRHL PPARA ENC1 CMTM3 APOE ATP6V0D2 ST3GAL6 SLC25A24 C8G PFKM PYHIN1 MPC1 DDT BCL2A1 H4C12 KLF2 RWDD2B NNAT ACACA ADAMTS2 GPR68 ZNF423 RASSF5 ACKR1 HCK URGCP CUTC ADSS1 COL1A2 FADS1 THBS1 TYROBP ACACB VDAC1 ATP6AP1 SIRPA GBE1 MRPL53 ACO2 ECHS1 PAOX PRELP HR FLNA SBK1 E2F1 COL2A1 BKGD CYP4A11 IRS1 MVP UBD SLC25A10 MPP7 PILRA ZFYVE28 PRRC2B CILP TRPV2 TIPE2 PRLR H4C8 TH EZH1 DDX3X SIRPB1 THY1 PDPN GCNT2 HPR S100A4 DPT CCL11 BCS1L DDAH2 FURIN MR1 ANXA6 UQCRC2 TNFRSF1B KLF6 NAMPT TGM2 HAUS7 ANGPTL4 NUDT6 MYO1C TAX1BP3 CITED2 ETFDH C4B TDRD7 S100A6 MRPL47 DLST HEG1 SDHB CYTH3 MLST8 GHITM MID1IP1 DAGLB HSD17B14 PSMD11 NCF4 RGS1 MRPL43 SEC16B TAGLN2 PDLIM1 RAN DHCR7 FUOM C1QA CD5L CCDC57 PSMD3 ANXA3 CFB PLIN2 LTA4H FGR C1S ACVRL1 L2HGDH BANK1 COX7B PMPCA SDF2L1 FBLN5 ACOT11 GPAM RNASE3 TSHZ3 SH2B1 PLEKHO1 STRBP ADH1A CYP2J2 GCAT GJC1 TIMM9 SLA NTRK2 ATAD3B PPFIA1 ABCG1 ALDOA TEC COL4A2 GK HBA2 NRP1 EHD3 FST PLXNC1 DNAJC30 RYR1 VTA1 GPSM3 RGS10 GYG1 H4C11 EIF4E2 QPCT APOO AACS NDUFS4 PSMC1 LAMA3 FOXQ1 NDUFV2 XPNPEP1 FN3K HSPA9 ATP1A2 TXNL4B PECR ELAC2 PTGES2 RET ACOT1 MAD2L1 NCLN PILRB ITGAM GPIHBP1 FABP4 SDR39U1 PPIC APH1A ANG UCHL5 LRIG1 ARHGEF3 NDUFV1 KPNB1 NMT1 PSTK ALOX5 BNIP3 ACLY ADGRE1 IL10 BMP4 COG4 AK2 ZFP36L1 CS IGFBP5 DPYD IDE GALNT10 CRB3 APLP1 BMP7 NAIP DST LPO COX5A RETNLB HNMT HLA-DMB MCPH1 SYNPO COMMD6 CSF1R NFYC ITPKA DCSTAMP SLC41A2 SMPD3 ASPA AOPEP SVIP TM6SF1 PTPN18 CADPS ANKH NPDC1 HIF1A GALNT6 CRY1 CTSA LIPE POSTN TRIM47 PGD XRCC5 EFEMP2 TIMP3 NDUFA12 NDUFA10 CYP26B1 GMFG ATP5PF SDHC MRPS18B FABP3 NADK CEBPE PTAFR SLC7A10 FASN GRPEL1 TIMM44 PARP16 TMED2 COX6B1 AK3 AMY2A OLFML3 B4GALT5 DOK2 TRIM8 CCR2 LARS2 EPHX1 H1-10 CCNB1 SLC3A2 NDUFA11 GFUS CAMK1D P2RY6 SPTBN1 PDHA1 SDC3 FXN H4C4 GPC3 CTSK H4C2 FRG2 CAPG DIPK2A PRRC2A PYCR3 PRKDC ITGA11 PRPF8 RDH11 ACOT2 TEDC2 DIS3L H4C3 SLC19A1 MOB2 ABAT COASY PEPD ERGIC1 BCL3 HEMGN MYH14 SLIT3 THTPA PRC1 PSMD1 SPON2 SLC15A3 LPXN CSF1 NAP1L1 PCCB NNT LMAN2 CYBA EGLN3 PC MFAP5 GRK3 TSC22D3 RETSAT ATP5PB FAM111A HBA1 PTGER3 SAA2-SAA4 C4A UBAC1 COL18A1 USP14 PFKFB3 COL14A1 AP2A2 PTGR2 TMED3 ABCC10 OSBPL8 LIMS2 IGBP1 IRF5 GALNT16 PGRMC1 CPT2 TLR6 MRPL34 FBLN2 FMO1 NIT2 PDK1 CNR2 CYC1 CDO1 CKB GPD2 PCOLCE2 GABARAPL1 SFRP5 MMS22L CLEC7A LACTB2 RASSF3 GDF15 BGN FXYD5 HUWE1 NDUFA5 ACSS2 H4C15 MCCC1 CYB5R3 KMT5A TXN2 ABCG4 CHIA SUCLG1 DIXDC1 IARS2 RALY ALDH6A1 CPT1A MLX MYL3 SKIL CD48 HLA-DRB1 CTSS GPR132 PGRMC2 MYO1G TOMM40L MFGE8 LSP1 ADCYAP1R1 EMP1 MAFB ITGA4 HSD17B7 RAB3IL1 ACBD6 CD163 CARHSP1 SPARC TPMT ACADS MCM3 PKIA PARK7 FCGR2B CYTIP NRTN RBP4 FEZ1 CYP4F3 SERPINA12 PARVA RAC2 PMVK GSG1 TNFAIP3 UNC93B1 SLC2A1 DOCK2 SCARB2 HLA-DMA ANGPT1 ATAD3A FBXL4 F13A1 PEX3 NDRG1 METAP1 ATP2A3 FAM110C FAS PSAP ACOT8 ADAM8 LBP DGAT2 CYP2A13 MAP4K1 NAPA NDUFS3 CD68 KXD1 PLCXD3 PIM3 STIP1 COX7A2 EHD1 HSPA5 CD44 VEGFA STT3B BAIAP2 METTL15 ZYX LPL ITGB2 SLC2A5 CANT1 PNPLA3 ATP5F1B LY86 PIGY PDP2 MAP3K7CL NDN ICAM1 PAGR1 DGCR6L COX4I1 NDUFAB1 NCF2 UQCRB AHNAK ACSL3 VCAN C1QB LGALS3 KLHL6 QRSL1 GALE STMN4 ZFYVE26 CYP2A6 RND3 UCP2 WDR1 CDK2AP1 TMEM43 ECHDC1 MDH1 C6orf136 CA13 UQCRQ RAMP2 INSIG1 CD4 LRG1 ANXA2 PANK4 RSAD2 ERCC3 NDUFC1 RNASEL H4C16 CYB5B PEMT AVPR1A G0S2 C2 CCDC88B CIDEC TBXAS1 SERPINB6 C1QC CYP4B1 PDHB CASQ2 NOS2 DOK1 BABAM2 ATP5F1D NIBAN2 ORM2 SLC25A20 PLD4 XRCC3 ARHGAP9 ATP5F1A HLA-DRB5 SERPINF1 GGH RGS14 FN1 DDB1 KSR1 BATF PMEPA1 SELPLG RNASE2 TFEB ADCY5 CASP3 MCAT CYP2A7 CLEC4A SHPK EVL VAV1 KCNK3 PEX16 TUBB6 CA2 ZNHIT1 SAR1B ATAT1 CD248 TXNRD2 TMEM179 INCA1 NMNAT1 TOP2A PCYT2 FCER1G PKM PXDN STARD4 PSPH RABGGTB HOMER2 PRTN3 THBS2 NEDD9 TFF3 RNF169 COL16A1 RUSC1 ACAT2 TARS3 GPC1 CDCA2 PDSS1 ARHGAP22 H2AC4 RWDD3 ITFG2 SLC11A1 PPARGC1A IL6R PIK3CD SQLE MATK MVD ARRDC3 ABCC3 MT-CO3 VAC14 COX6C H4C9 MED4 RARRES2 ALAD CCR3 SNCG LRPAP1 MRPS15 HVCN1 RASSF4 EBI3 AXL BTF3L4 GOT2 CD9 MMAB GPT2 DHDH PRSS8 CTSE UQCRFS1 TMUB1 TNXB PARP1 P2RX7 LOXL2 BCKDHA DUSP3 ESM1 COL5A1 TIMM10 TNF PYCARD RASA3 CDC37L1 LARP1 C5AR1 ADRM1 ZFAND2B INPP5D CERK RAB31 GFRA2 TIMP2 ALDH9A1 ANKRD29 LSM10 H4C13 NDUFS1 AFG3L2 ADAM15 EXOC4 NMT2 SPRYD7 MRO CD53 RHOA MYL4 MCM6 TNFRSF1A MRPS35 EGFR SIRT5 PKP2 YBX1 F10 PPIL1 DACT1 CCR7 ATP5F1C PIEZO1 GPAT4 CYP4A22 ARHGDIB HIPK3 HAS2 TFPI MYCBP2 LEPR GPI TMEM147 FAHD1 PTGES OSCP1 CYTH4 PRCP TNFAIP2 ARHGAP45 SOD1 RALGAPA2 NIPSNAP1 CYP17A1 ATP1B3 FFAR2 AGPAT2 CD74 RCN3 CAP1 STAT5A PSTPIP1 ADAP2 TRAF4 ACSM3 EMILIN2 FCGRT MGST2 ABHD6 SAMSN1 HAVCR1 VPS13C TECR AMY1A SYK ALAS2 EIF4E3 CPA1 IER5 PLPP1 GPX1 LGMN UAP1 TRUB2 SPG7 MAN2A1 RNH1 RBPJ IL10RA GFPT2 PLCG2 PDZK1IP1 PIK3R5 TM7SF2 FBN1 IL6ST HERC2 RXRB GPX7 CP LXN CPT1B MSN MRPL9 PPARGC1B SIRT1 SLC9B2 PPP1R14C TLR2 DLX3 TP53INP2 HK3 PNPLA2 ATF3 PSMC4 IL7R CCN1 PMM1 RFESD ADIPOQ RDH13 MYO1F ACP5 F3 NDUFS5 VWF ADK ACP6 ESRRA ADH1B DSN1 CYP51A1 PDZRN3 SYN1 EHHADH ARHGAP44 ITGB7 PLPPR3 ANXA1 MLXIPL LST1 CCDC3 SULF2 INSR TFR2 ALDH1A2 GRN PLA2G6 EFTUD2 ABHD12 LTB4R CNPY2 DNAJC21 THBS3 ERP29 DDTL KCTD10 GYS2 HPSE CNST HCST ELOVL5 UQCRH AMY1B H4C14 LAPTM5 VHL SLC7A8 RAPGEF3 THBD VNN1 ACADVL COX5B TPM4 SLK AMY1C OXTR GID8 ARHGAP30 CYP8B1 ALDH4A1 SAMHD1 CD22 PLD3 PRKAA2 NCF1 DPEP2 GCLC FH AXIN2 GPT KLC2 APOC2 ANAPC2 RAB11FIP5 SLC8B1 ATP6V1D PDE5A MOGAT2 FDPS H4C1 PHB2 H4C5 PEG3 LIMCH1 ENDOD1 CFP MCL1 MKLN1 MEST CTTNBP2NL NDUFB6 CYBB SP100 MMP19 FDFT1 PREX1 PDK4 ASB4 CSF2RA
Column: 12263_2014_439_MOESM7_ESM.xls-seed_nodes_byNetwork_aggregat-Label
Caption: Supplementary material 7 (XLS 2018 kb)

Genes (357): TAMALIN ARHGAP30 CERK NDUFA12 GABARAPL1 SMPD3 SENP2 PARD6A PBX2 CYTH3 GALNT10 NDUFB6 MOGAT2 C5AR1 ARRB2 GP6 HLA-DMB SLK SC5D ATP5PF ADCYAP1R1 EIF3I KMT5A PAK4 BMP7 RAPGEF3 PEX19 PEMT KPNB1 MGST2 NCF1 COL6A3 FBLN5 HSD17B7 LARS2 PSMD1 MGMT HLA-DMA LPL TSG101 EHHADH ECPAS MRPL17 ZFP36L1 GPX1 SKP1 DDB1 P2RY6 ACADVL CD22 HBA2 CDC25B ATP6V0D2 KRIT1 ATP5F1C ADH1A ACP6 HLA-DRB5 GYS2 DMD AGPAT2 CD74 PPARGC1A NDUFS1 CFP FFAR2 CA2 ADH1B KRT20 BCKDHA E2F1 PIK3R1 JMJD6 CCNB1 GPT2 TM7SF2 OXTR CNKSR1 HERC2 AMY1A EIF4E2 H4C6 AMFR NDUFV2 MT-CO3 PLOD1 GBE1 AXIN2 COX6C CLDN22 IRF5 H4C15 SYVN1 FCGR2B UQCRC2 ITPR1 C4B EXOSC6 CYP2J2 PHF1 NDUFS5 ABI3 PLCG2 B4GALT5 PRELP GOT2 CYP2A13 PTAFR HDAC1 CCL5 YBX1 MYL3 IPCEF1 CCR3 POLR2H PNPLA2 CYP2A6 CCR2 COL6A2 H4C12 RAN GYG1 MARCHF5 PSMC1 PRPF8 H4C1 RAB11A FYN COX7A2 SLC3A2 AVPR1A IARS2 CYP26B1 DHDH ADCY5 BMP2 AP2M1 COL2A1 APC2 NDUFAB1 DLAT UQCRFS1 GALE DKC1 PSMD14 PREX1 GNB4 ECHS1 GCN1 NDUFC1 IFITM1 MCM3 ATP6AP1 BANK1 TIMM9 BGN ERCC3 HLA-DRB1 COX5A HBA1 CYP4F3 MLX KSR1 UAP1 PDHB COL5A1 PSMB5 GRB2 ATP5PB ACOT2 ACADS KLF15 COX4I1 GATA3 YWHAQ COX7B COX6B1 GPAM ARHGDIB DLD SRGAP2 LTB4R MCM6 PRKRA SAR1B UQCR10 LSS XRCC5 H4C13 RETN ACOT1 WT1 GPR68 UQCRQ SVIP NDUFV3 COMMD1 KAT5 EHD1 ATP6V1D FST H4C3 CAP1 ARHGAP45 LIPE FABP4 SQLE PDHA1 PNPLA3 AMY2B NDUFS4 H4C16 H4C5 CPT1A C1QA ACVRL1 HRH3 UQCRB ABAT RAB11FIP5 PSMD11 MDM2 TPM4 CYP2F1 ATAD3A UNC93B1 NDUFS3 CAMKK2 NDUFA5 CPT1B ACP5 CPT2 CYP4A11 NDUFA11 CYP2A7 CAPN3 EZH1 PSMC4 DSN1 MLXIP GPT FSTL1 DGAT2 TIMM10 SNCA RDH11 MT-CO2 GPX7 COL1A2 EFTUD2 SEC13 ACOT11 LBP GADD45G UBC PTPN6 H2AC18 MOGAT1 CYC1 GPR132 PSMD3 COL14A1 CAVIN1 ATP5F1D NNT CDKN1A UQCRHL PPFIA1 PEX11G H4C4 CCND1 ATP5F1A H4C8 PSMA6 PLPP1 MPP7 PAGR1 STIP1 H4C2 BMP4 FASN ANXA1 ATP5F1B COL1A1 NSDHL ADRM1 SUMO1 PTGR2 CCR7 MYL4 H4C9 SLC7A8 PEX11A DDAH2 C1QB USP14 NDUFS7 ADIPOQ ALDH4A1 S100A4 PIAS3 MAD2L1 ST3GAL2 SCTR TOMM40L PTGER2 H4C14 LIPA COX5B DHCR7 APP CNST SP100 LST1 MCM2 CYP51A1 NDUFA10 PTGER3 SREBF2 AMY1B CDK2 PLA2G6 INSIG1 PPIL1 VCAN COL4A2 KYAT1 STK3 GCNT2 C1QC ARHGAP44 NDUFS6 MED4 GALNT6 ARHGAP22 DLST GRK3 AMY1C FIS1 H4C11 AP2A1 LCA5 PARP1 WHR1 NDUFV1 H2AC19 DIS3L UQCRH ACSL3 FEZ1 ALDH6A1 GPAT4 CYP4A22 KLC2 COL18A1 COL6A1 LEP
Column: 12263_2014_439_MOESM5_ESM.xls-Cutoff_Centralities_0_000285688-displayLabel
Caption: Supplementary material 5 (XLS 371 kb)

Genes (224): MADCAM1 MMP2 GAP43 PTMA MC4R PTPN6 LIPE MMP13 MYL2 HAMP TIMP1 SUMO1 GHRL PPFIBP1 A2M UQCRC2 DACT2 UQCRFS1 PIK3CG TGFB1 SOCS3 MICA LEPR CRP HDAC2 SKP1 PTPN1 PPP2CA MYL7 MACO1 COX5B GPAT2 ATAD3B UQCRB NTS SMR3B PCNA TAC1 ESR1 PMF1-BGLAP THBS1 ALB CD40 POMC MUC5B GHRH F3 ANGPT2 MYL5 DDX39B B3GALT1 SST BCL2 NPY EGR1 PRL TAC3 LCN2 BIRC5 CCK PTGS2 PDIA3 PTGES ADRB3 MMP1 PMPCB ANGPTL3 CCR7 NLRX1 CYC1 MYL10 ACTB GPAM PPARG CYP2E1 INSR PPFIA1 PTPRF IGF1 HIF1A IL6 FABP7 NOS3 LRP2 ARNT CAV1 BCS1L PIK3CD KDM4A HGS ADIPOQ PACS1 CRH CA3 EGFR MYOD1 PECR AGT NCOA2 FGF23 AKT1 GPAT4 PEX11G PKN1 CAMP GALP AXIN1 RAE1 BDNF MT-CYB UQCR10 INSRR XPO1 IL1B UQCRQ RNF185 ADIPOR2 FBXO25 LOX PSMB8 PPP4C CXCL8 PIK3CB CEBPG PTPN11 LIPC CREB1 PTPRD TRH EEF1A2 MMP14 GHSR FASN VEGFA SLC35A3 UQCR11 SIGLEC5 CLU LEP NOTCH1 KPNB1 DGAT2 SREBF1 MYH14 ITPR1 GFI1B PMF1 LPL RETN PTPA FOS LCA5 JAK2 UCP1 RHOA CDH1 HDAC5 FBXL4 PTGDS NOS2 TNNT1 GIT1 HDAC1 MYL12A NR2F2 DRD1 AGRP PPP2R5D MYL9 MEST AGL SH3KBP1 MYL11 PPP2R1A SPP1 PTEN STAT1 ATAD3A GTF2H4 KISS1 JAG1 STAT3 MLN UQCRC1 EDN1 HK3 STAR BANK1 MYL12B PNPLA2 NMU MRPL58 PHB2 HSPA4 UCP3 GCG GAL CCND1 ACTG1 EZH2 UQCRH TNF IGF2 PHB1 IRS1 MCHR1 SRGAP2 MGMT DDR1 OR2AG1 XPNPEP1 UBC OR2AG2 PGR MTOR NSD2 SELP SLC2A2 YWHAQ UCP2 UQCRHL PIK3CA NR2F1 HDAC3
Column: 12263_2014_439_MOESM6_ESM.xls-Adipose_expandability-displayLabel
Caption: Supplementary material 6 (XLS 3479 kb)

Genes (145): CHEK1 H3C7 THBS1 IL1B SNW1 COL15A1 COL27A1 COL1A1 COL14A1 COL3A1 SDC2 EP300 CUL4B GPS1 NCOR1 COL12A1 NEDD8 TRPC4AP COPS3 COL22A1 XPC HOXB4 COL8A2 XPA SLC35G6 RPA3 CDKN1B CAPN3 COL7A1 COL9A2 CDT1 COL5A3 COL16A1 COL5A1 COL11A1 ANXA5 PRELP SDC4 COL24A1 NUP43 COL13A1 ERCC3 POLR2A H3C6 CCNH RAD23B ITGB1 H3C10 OR1E1 HTRA1 COL9A3 MYC CD44 COL4A5 ERCC2 KAT5 COL28A1 PHIP COL5A2 H3C1 SDC3 MNAT1 UBC COL4A2 DDB1 CENPA NF2 SKP2 KAT2A ITGA2 TIA1 SF3B1 ERCC1 ERCC4 SAMHD1 COL6A1 COL19A1 NUP188 MAG COL9A1 DTL UBR5 IGF1 BTRC FBXW8 TGFB1 ERCC5 CDKN1A RAG1 H3C11 DYRK2 COL20A1 H3C8 COL2A1 COL4A6 ITGA1 AHR SOX9 COL23A1 PKD1 COL6A2 COL4A3 COL4A4 H3C3 COP1 RBBP4 SDC1 COL1A2 GTF2H1 COL4A1 GTF2H3 DCAF8 COL6A3 MMP13 COL18A1 COPS5 PIDD1 COL26A1 DDB2 PCNA BMP2 COL17A1 CTNNB1 GP6 ITGA2B H3C12 CDK7 COL21A1 MEF2C RASSF1 ABL1 DDIT4 COL25A1 KMT5A COL8A1 MCM10 BANF1 ERCC8 COL10A1 H3C4 COPS2 CUL4A RBX1 TADA2A H3C2
Column: 12263_2014_439_MOESM6_ESM.xls-Oxidative_capacity-displayLabel
Caption: Supplementary material 6 (XLS 3479 kb)

Genes (555): STAR TAT SUMO2 PIAS2 PSEN1 MAP3K7 RARB MAFF CLN3 BRCA2 CALCR CCL5 SMARCA4 FANCG EP300 VIP ANGPT2 FSTL3 PRKCQ CARM1 FOXL2 CEACAM1 RUNX2 AR FGF19 CD86 MSH6 RUNX1 EDN3 NFKB1 TP73 CHUK TNIP1 TNFRSF1A CSF1R CX3CL1 LPL SRF BAX CSNK2A1 TNFRSF10B LCK FOS NACA ICAM1 PLIN2 NFATC3 MYOG MAZ MAPK1 CDKN1A TBK1 CEBPD PSME1 DYNC2LI1 MSX2 PAPPA RARG TAB2 FN1 PROCR ESR2 IL16 PSME2 PPP3CA PPP3R1 ITGB1 GRM8 IRF9 RARA CD40 GSK3B CDC42 ADM MAPK9 PTEN LDHA BAG1 PIN1 TAC1 RALA GHRH PDGFB FOXM1 UCN BATF CCKAR IL6R SCT SOCS3 TGFB1 NCOA2 SREBF2 CREM GADD45B NOS2 IKBKG IRF1 CASP5 STAT3 GJA1 SELE SREBF1 RETN DAD1 FGF7 FGF10 CHCHD4 MPO RB1 POMC BCL2 BRCA1 EDNRB HMOX1 CCND1 ACTG1 GPER1 CDX2 GAST NFAT5 STAT1 CXCL12 IGFBP3 HSPB1 PML IDO1 FLNC FCGR2B UQCRB PCBP2 SOD1 MYB DPP4 RNF31 FOSL1 CCL2 DDX17 MAPK14 SMAD5 ACAT1 JUNB TNFRSF21 ABL1 ECPAS EPOR CCK MAP3K5 FOXO1 SHBG DRD1 TRH NOS3 MUC2 ITGB4 DRD3 SLC1A3 IL6 PRL DDAH2 PSME3 CD83 CAMK2B TLE1 CREBBP ATF2 FIS1 SNCA STAT6 TRAF6 TSC22D3 NGF CAMK2G TNFRSF1B GHRL RIPK1 CHEK2 RRAS NRAS CDK1 SMAD6 SOCS1 MTOR FOXP3 IL23A PPARG SMAD3 SMAD2 UTS2 VEGFD VHL AGO2 SST ITGB7 DERL1 NFKB2 XBP1 SDC4 PAK1 BCL2L1 CYLD UBE2K HMGB1 PTGS2 FOXA1 BIRC2 LMNB1 SPI1 KRAS IL11 MMP13 ZNF655 FGF2 PRKCA HLA-C VEGFC HK1 LGALS3 SLC2A2 TLN1 CXCL13 SQSTM1 NOG CD226 H3-3A BBC3 TAF1 CASR TLR4 JUN F3 CBS NFATC4 GNRH1 GATA2 MMP9 MFN2 GCG SMAD7 LIF ILK CD59 VEGFB HSP90B1 CRH P2RX7 IL10 TNFAIP8 ADCYAP1 H3-3B PRNP TNFSF11 MMP19 NPHP1 CISH HK2 PSMD4 ALPL SOX10 IL2 TRIP6 NOD2 TBP TRAF1 MAP4K4 TNFAIP3 BCL3 SLC1A2 PKN1 SRC TARDBP MAPK3 IRS1 MAVS ALPP FGF1 PSEN2 SUMO1 GLP1R IGF1 OPTN GDNF MUC1 PRKCE AGRP MTNR1B CREB1 VEGFA CDC25C ACTB ITGB2 OCLN SIGLEC10 NPY MARCHF5 SH2B3 TOPORS DRD2 ARRB2 RELA NFATC2 TFF3 LOC100507703 ISYNA1 IL3 PRKN OXTR TSHR TTN FBXW11 GSN HNF1A AMFR SFN NCOA1 TNF MAPK11 CRP CENPA TOMM40L TLR2 JAK2 SP1 MTA1 THBD LMNA UCP1 DDIT3 GTF2F2 VDR PRKG1 CHD4 CXCR4 CD14 IL2RA PLAUR DAXX CHRM4 MAP1B MAFB TCHH WDR1 IFNG NEFM XPA HABP4 RAC3 IVL TRIO FTH1 NFATC1 MTNR1A AIFM1 TBPL1 HSPA4 MAPKAPK2 BCL2L11 HOXD12 VDAC1 CCR7 GPX1 F2RL1 BAG4 IL12A PGF CCNB1 FYN PROK2 MEFV CYCS GNRH2 KDR TNC IL15 C5AR1 GAL KNG1 PRKCD RALBP1 NELFB CDK4 NCOA3 CD38 PNPLA2 KAT5 CSN1S1 TAB1 GPX4 VCAM1 NPPA FZD2 CTNNB1 FLNA ANXA4 OPRM1 ETS2 AKT1 INSR DKK1 PARK7 OLR1 EPO JAK1 ODC1 DRD4 GATA4 PNOC CD44 NONO TGFA GTF2E2 EGF BNIP3 DNMT1 IFNB1 C1orf146 MMP10 HIF1A EZR NCOR2 WWOX CHI3L1 HSPB2 GRM5 STAT5B DIO2 HCRT GTF2F1 IRF6 SUMO3 FAS AIRE ESR1 MAPK10 ADIPOQ SS18 PARD3 BTRC ANXA2 ITGAM VCL BAK1 MRPL58 CFL1 RAC1 UBC EDN1 MAP2K4 LTA TIMP1 C3AR1 ELK1 MUC5B IL4 MAF CXCL5 COPS5 IL12B SOD3 PLEK IKBKB IL1B IDS IRF7 MMP1 MAPK12 ACE PLAU IKBKE SOD2 FAM163A CDC73 RAF1 CXCL8 HRAS CCL4 IRF5 ATM MOGAT1 WNT5A PTH TNFSF13B MOB3C MCL1 GDF15 NOTCH1 PLIN1 CAV1 ST3GAL1 BCL10 MAP2K6 NTF3 BMP2 PTN BANF1 TCF7L2 ALPG SVIL IL1R1 ITGB6 IL5 APOA5 BGN ALB SMAD4 CCL3 CCNB2 TNIP2 AHR TJP1 HGF BDNF MAPK8 LEP SERPINE1 MYC POU2F1 HSPA8 BRD2 TEC DCN ANPEP NMU ATF4 TRADD TRAF2 SUMO4 SPHK1 EIF4G2 SMPD4 GPX3 ATPAF1 BRPF3 MITF CSF2 JUND GALP MMP2 AGTR1 ITGB5 DNAJB1 IRAK3 MAPK13 TANK NUP153 TNFRSF25 IL1A FHL2 GRP MADCAM1 IGF2 FBLN5 NCOA6 STUB1 CNR1
Column: 12263_2014_439_MOESM6_ESM.xls-Oxidative_stress-displayLabel
Caption: Supplementary material 6 (XLS 3479 kb)

Genes (2125): ADAM15 MMP7 FPR2 ANAPC2 IL5 BDKRB1 EDN3 ADAMTS3 PLEK SOD2 CLNK RB1CC1 PTK2 PIK3CA SH2B2 NCOA2 NR4A1 HNRNPA1 PSMD6 LEP ANAPC11 HLA-DRB4 ICAM1 TTN RAG1 TEC H3C6 UBD TAF1 GPAT4 NMS CDC25A FHL2 NPAT YWHAE MED9 NOTCH1 H4C3 PTMA ARF6 TLR5 MAP3K12 NFATC1 F7 APOC3 GABRA1 MED15 RUNX1 CD38 RDX HJURP NRTN THAP7 TRIM63 TAC3 EED MCM7 FSTL3 SLC1A2 CRK ABHD5 EFNA5 WNT7B FGF19 PECR PLA2G5 RHOB DVL1 SLPI TLE1 FGF23 XCL1 MAGED1 ITGB7 PRKAB1 KIF26A DNMT3L PRKCE HIPK3 DSC1 IRF2 MCM2 PROKR1 ADM CD74 ELAVL1 CYP4F2 IFNA1 HCST GNG3 CALR CEACAM1 HDAC3 MAZ CCL22 GSN IL4 CD40LG MAP4K2 NOS1 GDNF CCL7 VCAM1 PRKN PRKCB CYP2A13 IL2 NR4A2 WNT5A ANGPTL4 MAPKAP1 HNF4A RHOU MSX1 AKAP13 HMGB1 ARHGEF12 ACKR1 NRAS IDO1 CLK1 KRT12 NPS HSP90AA1 CSK CBX3 XBP1 DYNLL1 WWP1 OLAH FOXP2 MED7 YWHAH ARHGAP44 PTS PDGFA SYK PPP4R1 PLIN5 GNG13 LGMN SIRT1 KMT5A HCRTR1 BRAF NFKB2 ATP6V0A4 PIK3AP1 IL2RA CCKAR SMARCA5 FGF14 USF1 PLD2 GFRA2 SOS1 TNIP2 CAP1 SMURF1 CEBPG HNRNPK CYP2U1 COL6A6 GAB1 MLNR PRMT5 SEC24B MYL10 UCP1 ARTN PMCH GNRHR H3C11 ALPL GSTP1 SCARB1 COL5A1 H4C12 CDK8 PGR EPOR ADRA1D HAUS7 RHOBTB1 JAG1 IL6ST PTGFR SH3GLB2 PSMB4 TXN2 F11R GDF15 PDLIM7 ANAPC5 CXCR2 ABCA1 NRBP1 SIRT2 FASN PNOC BCAN INSR CD68 HSPA8 COL4A5 FOXA1 MUC5B UBE2D1 PSEN2 PSMB1 FZD5 MAP2K7 L3MBTL2 IL3 CTSD PKN1 TGFB3 APTX TNFAIP8 COL5A2 RHOD ARHGAP5 ITGA4 RHOQ CAMKK2 IRF7 TBL1X RNF185 MYOC JUND PIAS4 WTIP CD69 THBS1 GTF2F2 PHF20L1 MLXIPL CD79A IGF1R HLA-C HSPB1 PLCG2 SELE NPY PCNA BIRC5 COL4A6 GNG5 KNG1 SRC NRIP1 GNB1 TBK1 TCEA2 MCM6 SET MED8 PDHB TONSL PLA2G12B RPS6KB1 ITGA9 MMP2 ORC4 MSX2 RBM4 CPEB1 NPFFR2 TERF2IP TSHR IL17A EEF1A2 TRAPPC3 MYH2 RARA NCF1 SELPLG FAU PROM1 HDAC5 CRADD COL4A2 RNF2 PLG TAB1 TACR3 ABL1 DCTN1 ROCK2 BSG PIN1 ORC3 PRKCA DES IRF6 ANAPC10 POLA2 DECR1 PSMD14 STX2 BDNF DNAJC9 H4C15 TBL1XR1 PTPRJ STING1 RELA FANCG DCN USP2 GNB5 FCGR2B PAK4 CD99 IL12A FGF12 NFE2L2 VAV2 CUL3 PARP2 SH3GL1 ICAM2 VHL RPTOR CBX5 PDHX PDHA1 IRAK3 EZH2 TP53RK NCF4 SERPINB3 CD2 APLP1 QRFPR MAP2K1 GDI2 TP53 PTPN1 HK3 CD3E RRAS2 MCRS1 CRP NCAPD2 NR1H2 NF2 ARID4A CD4 HOXA9 HBA1 GCK P2RY2 PDGFD CYP1A1 FZD2 ANAPC7 MMP9 NPSR1 SOCS1 TERF2 SP1 MED14 GCGR AJUBA VCAN CSF2 CISH MED22 CD63 H4C9 PTGER1 SQLE NAP1L4 SIGLEC5 CD59 SUMO2 PTGS2 H1-2 SPTAN1 PIK3R3 PKMYT1 MAP3K4 CASP1 FKBP14 EPB41 NMU KDM4A GSTM3 GPR65 ACSL6 LTB4R LGALS8 CRB2 SH3KBP1 QRFP SMN1 DOCK1 NASP SLC2A2 RXRA MMP25 RRAS PSMD11 VIM TCF7L2 WDR83 ZNF423 PRLR PLSCR1 CCL5 ATP5F1C PLEKHG2 TRHR APCS NELFB ACACA PSMA2 JAK1 PFKM INS NEU1 MED27 H4C6 JADE1 PDGFC SRF MPEG1 AURKA COL6A2 NCAM1 SSRP1 ARHGEF18 DYNC1H1 GNG8 ANAPC1 MAPK1 FRS2 NFAT5 UTS2 PSMD7 WASF2 ESRRG PRKG1 CXCL13 DNTTIP2 SCT PRKAB2 MCHR2 FOXO1 CREBBP AP1M1 STUB1 ILF2 MICA PSMA6 NFYA KAT5 FABP7 CFTR ORC2 ENG DAXX LOX CXCR6 NEDD8 CLN3 ADIPOR1 NEDD9 OPRM1 NOS2 H3-3A GNAI2 PLA2G4E CARM1 ACADVL ROCK1 LIPC FZD6 PRKAR1A CTNND1 ANXA4 BMP4 SS18 UBE2K APP COL6A3 BANF1 ATF4 SLC2A5 ARHGEF3 NGFR PROK2 E2F1 APOE EDNRA TES FGF21 AP2A1 ICAM3 KAT7 SPRY2 FLNA H3C8 FZD9 PLA2G6 STAT6 CDKN1A CTSV LYN GABARAPL1 HNF4G BATF S100A6 DLK1 TIMP2 BMAL1 EDNRB PARP1 CCR7 ADAM17 LMNB1 NR1D2 GAL MED26 MMP1 CREM MAPK14 MTNR1B MEFV GNA14 APBB1 NR1H4 EEF2 SKP1 BAG4 MAD1L1 CXCR4 EP300 AP2A2 RBBP7 MYL2 HOXD12 EPHA5 MED4 SRGAP1 CYP3A4 CYP26C1 VEGFA HMOX1 GRB10 ACADL GNGT2 SERPINH1 CHUK CRKL MYH11 TWIST1 PNPLA2 SEBOX RRP1B PSME1 SPN GSK3B NMUR2 ERG PLA2G2E GNG10 AVPR1A MARCKSL1 DRD1 APPL1 RILP IL12B MCAT MYOG RASA1 KCNA2 PRDX3 MYL9 HDAC9 ACSL3 NFIC TRIM28 CHRM4 F8 IL4R EIF4E TNFAIP3 BCR HTRA1 GAS6 CHAF1A SNX1 GGPS1 CYP2C9 MAFB ATP5IF1 FZD7 SOCS5 SELP RIPK1 FGF7 P2RY6 IQGAP1 EPO PDK1 ITGB4 ETS2 DYNC1I2 CDX2 RALBP1 CXCR5 IFI30 CCR3 HLA-DRB1 MBP LBR PRPF19 ZAP70 TBC1D3G HLA-DPB1 GRPR USP4 HNF1A SIRPG DDOST TAC1 RHOBTB2 CXCL8 IL1R1 LAMC1 STAM CAMLG SNX6 CYP3A7 WT1 ABCB1 PCBP2 GIT1 ACOT7 LRIG1 H3-4 ALB BID LAMA3 PIAS2 TAF15 PRKCQ DOK2 NDN PAK1 IFNG SPARC MUC2 SH2D3A GRK2 YWHAQ GATAD2A GRM5 CYP2A7 FGF2 CASR IL18 DLL1 VEGFC B2M ARNT SPP1 ADRB2 RET HSPA5 RARRES2 FOXP3 DRD3 NUCLEOLIN TXN RORB SPHK1 SIRT3 MED20 LCP2 OSM IKBKG MECOM NTRK2 FGF18 MAP3K6 HLA-DMB ARHGAP22 ACADS CYP4F3 EFNA1 NFKB1 GRB2 AIFM1 PSMB3 EIF4EBP1 MYH3 DEF6 HTR2A HLA-DRB3 GNAI3 SLC25A20 MAP4K3 EPN1 H4C1 GPR17 HNRNPU TAF1B ANXA1 H4C14 BAD LMO4 PRKAG3 PRDX1 PIK3CD ERBB3 FNDC3A TBC1D1 HLA-DOB GNA13 LPL IL10 HAMP CDC25C MYD88 ARHGDIA TGFA RICTOR JUNB CAMK2G PIP4K2A SMARCA4 H4C2 SDC2 TNFSF11 PFN1 LPAR2 POLA1 SUMO1 GNRH2 SEC24C SLC9A1 POU2F1 CUL1 ITCH MAPK9 COIL BIN1 NTN4 TLN1 UCP2 BMP2 CNKSR1 TNIP1 ESR2 CCR6 PRMT1 MERTK ORC6 SLA PTHLH APOA1 GRB7 ERBB2 GNAQ DYNC1LI2 MYH6 MED13 MED21 TUBA1A PER2 F2R HAS2 BARD1 SIRT6 HLA-DQA2 AP1M2 GRB14 IGFBP1 TNFRSF25 MYH14 BHLHE40 MEF2A GNB4 TGFB1 POLR2D PRDX6 GNA11 PRKAR2A ARHGEF6 AIP H3C10 IRF8 GNAI1 BCLAF1 SH3BP2 L1CAM ATF2 YWHAZ PIK3CG CDC27 SERPING1 EFEMP1 PTPRF HNRNPC LPAR6 HLA-DRA GBP1 CXXC1 CPT1B ARHGAP1 PRDX2 KMT2A COPRS NEDD4 HLA-DOA MYH9 ITGAV GAB2 PSMD2 TRPC1 STAT5A CBX7 S100A9 ZNF655 BAG1 ESRRA IFNA2 IRS4 ACACB LAT MAD2L2 DNMT1 GTF2F1 ZC3H12A MAP2K4 EGLN2 STAT1 ACSBG1 NR1D1 CASP3 PLCB3 POLE PPARD PRKACB ASF1B FLT3 MAPT SHC2 TMEM201 DYSF PAPPA HSF1 IRF4 ANXA5 RALA CTNNB1 ARHGAP30 DOCK5 CTSS NPFF CHAF1B IL23A PSMD4 CDK1 SMN2 UBASH3A DYNC2LI1 EPHA6 GAS1 ICOS PDGFRA TRPC4AP PRKAR2B AP2M1 HIF3A TNFRSF21 SUMO3 ODC1 CPT2 F10 PSMD3 HSPE1 ERBB4 HSP90B1 SOCS4 ADCYAP1 PDK3 NCOA1 ITGA8 NBN HSPG2 PLAU ATF3 MAP3K1 G6PD THBD COMMD3-BMI1 ID1 SOCS2 ARHGEF2 CTF1 COL11A2 SEC31A TRIP6 ALPG FBLN2 FZR1 PTK2B HDAC8 LCA5 KAT2A IFNB1 CASP7 MRPL58 CD79B GLP1R HMGCR TGFBR2 POLR3C LPIN1 COL4A4 FGR EPHB1 CDKN1C PTH UCP3 GFRA1 CD55 MMP19 DICER1 PRKCZ PKM IDI1 PTEN ACSL1 ALPP AGO2 AGT FLT4 L3MBTL1 TADA2A MYBL2 CCR2 IL2RG IL27RA MPO LOC100507703 PLCB4 H2AC18 MCHR1 MAP3K7 MAPK11 CCL11 PTPN6 CDK19 C1QBP ELANE CENPC CD82 SH3GL3 TERT ALDH1A1 TGFB2 NEFM CD226 PTAFR PLA2G3 CYP26A1 RUVBL1 BABAM2 SMAD6 ASF1A GRM8 FAS TRH MAPKAPK2 SLC2A1 TRIP10 GRP EBI3 NTF3 NCOA3 CCR8 ADRM1 FOSL1 MAD2L1 RND1 PDE6D CRHR2 C1QA BPTF ABL2 RUVBL2 ARHGEF28 SLC2A4 ACADM KAT2B TAF12 GCG TBPL1 CBX1 NR2C1 CCNC TOP2A BAX MED29 HM13 HSPA2 OLR1 RNF41 CYB5A CCL17 CHRM3 RAD23A MAP3K11 CD44 EGFR CTSF MYL12B HLA-DRB5 RIPK4 VASP SEC23A APLF DNAJA2 PF4 ARHGEF4 CUL4A H3-3B TUBB THTPA HINFP GPX4 YES1 TRADD CD99L2 AHR SUMO4 NRF1 GNG12 RFXAP TAL1 RUNX3 MAPK13 FADD CYP2C19 DIAPH1 SMPD2 RACGAP1 UCHL5 MCM3 CCND1 NTSR2 ANXA8L1 HAT1 MTOR OAS3 LPAR4 SLC2A3 BAZ1B MINK1 AP1S2 RASGRP3 FOXA2 F2RL1 MLST8 HTR1A GPX3 XRCC5 NOXA1 CIT EGLN1 CLU MYL12A ARRB2 MSH6 MAP3K10 FGF8 GNG7 S100A4 GNA12 SPRY1 YWHAB DEK PDX1 IFNGR2 CHEK2 GNG11 CCL4 ADRA1B EPHB2 USP19 FER WRN PTGES CLTC NMNAT1 TAT H2AX PRKAA1 SH3GL2 PMF1 ZYX TFPI MT-CO2 TYRO3 NEDD4L RFX5 NCK2 RHOG ERVW-1 P2RY1 ZFYVE16 MACROH2A1 FGF10 EPHA4 SCAMP3 HIF1A CHI3L1 RAP1B OCLN WWOX MC4R BIRC3 NOS3 COL5A3 DVL2 PFKP HRAS NR3C1 CALCR CNR1 IRS2 NCKAP1 MLLT3 ADRB3 NCOR1 COL1A2 LIPF FBXW11 MAP3K2 PRKAA2 MAPK8 ARFIP2 GPR4 PMVK CASP10 XRCC1 HK2 SMAD2 SH3GLB1 GIPC1 TBC1D3C MED10 IVL NCF2 SFN MLX JUP PRKCD TNK2 CX3CL1 PAX2 PLA2G12A PRKCI CFD TCHH GFER RTKN MADCAM1 MYL7 CYSLTR1 TBC1D3 CYP4A11 MMP13 CAV1 HSPB2 SIGLEC10 OGG1 MED30 BGN TAF6 ACSBG2 RAC1 NR2C2AP MMP10 LEPR PLA2G10 MAPK12 DDX17 NFIA PLCG1 RARB AP1S1 FTH1 NDUFS1 TOP1 APEX1 CDC23 BTC ACTB LRP8 PAG1 FYN SETDB1 HDAC2 MGMT UCN ADAMTS4 FDPS SOCS7 DAB2 EHD2 PPP2R3A ITPR1 CPT1C TEAD1 CALM1 BAZ2A MYC RELN REV3L HLA-DPA1 PSMD13 GPAT2 SMAD4 CYP4A22 HSPA4 CBLC ITGB6 THRA SREBF1 PGF KRIT1 RIPK2 H3C4 BBC3 SEMA4D LTA HGF CUL4B VEGFB SOX10 IL6R OXT GRN CCNB1 AURKB ITGA2B TFF3 CCL2 NR1H3 OS9 BUB1B SNX4 SHBG CYLD NPFFR1 CD2AP EXOSC6 HLA-DMA SPI1 CYP4F11 TIAM2 MDM2 ACTG1 GNRH1 DDIT3 BCL2 OASL COL3A1 TSC22D3 S100A10 IRF3 RXRG SNRPD2 APOA2 PLAUR MAFF NMUR1 PROCR INPPL1 H2BC1 NTRK1 UTS2B CYP2C8 PRKCH INPP5D MSN ANPEP RXRB VIP KLF10 TNFRSF1A KISS1 PIDD1 A2M SERPINE1 TNFRSF1B COL2A1 IFNGR1 ITGB5 EPS15 THRB MED19 CYP2C18 PLA2G2A ATM GPER1 NGF AP1B1 MLN RHOH CCNA1 NGEF OSBPL1A MAP3K3 APLP2 MED31 TNFSF13B CAVIN1 MYB PROC LPCAT1 HKDC1 WAS CDC42 CXCL12 CBLB PTTG1 FGF3 PIP5K1C BACH2 NTSR1 LRP2 AR CD36 CTCF DVL3 TIMP1 COL1A1 CDC26 TRAF2 SOS2 TNFRSF14 PARVA SDC1 P2RY10 DRD4 EPS15L1 GNB2 TIAM1 ECHS1 COL6A1 AREG RANBP9 XRCC6 HTR2C AGTR1 ACTN1 SCGB1A1 FGF4 TGFBI NCOR2 TAF13 ACTN4 MED1 GNGT1 H3C12 IL15 ANGPTL3 SMPD4 FFAR2 TP73 CRH NFATC4 AASDHPPT ANXA7 GRAP2 ANXA11 ATP1B1 GABARAP IGF2 E2F4 ACAN SPART PTGDS UBC SIAH1 VAMP2 TSC1 FCER1G SLC1A3 KLF4 ERRFI1 PCDH15 TACR1 PAK3 NR2F2 RACK1 CTNNBL1 BRCA2 BTRC RORC COL4A1 HMMR CDKL2 CYP2B6 NKX2-1 GADD45B PRL KRAS ITGB1 DOK3 RUNX2 ZFP91 H3C1 MARCHF1 IRF5 LPAR1 ANXA2 NR2F6 P2RX7 PSMD1 GDI1 PHB1 SLAMF1 GFAP PLCB2 IL11 CDK4 NR0B2 MRAS PLXNB1 STK11 GATA2 MYL11 PDCD1 RALGDS CCR5 IL16 DLD ITGA1 CCN2 SERPINF2 TCF4 CCR4 VEGFD TOPBP1 ATIC SUZ12 H2AC20 ARHGDIB RHOF DOK1 POLR2E ITGB2 NTS GNG2 HSPA1B RAB7A HADH CCR9 SHMT1 DRD2 MET SUPT16H FABP3 KHDRBS1 OXSM MED16 CSF2RA GPX1 NDRG1 SMAD5 F2 SOD1 EGLN3 MAG HLA-DQB1 DCTN3 STAB2 ORC1 GNB3 H2BC21 STAT5B OPN4 NPPA TUBA4A ACAT1 ACTN2 EPAS1 CTSB CYP3A43 TRIB3 FLT1 MED12 CD19 LIMD1 WASL H2AZ1 TRAF1 HBA2 SLC3A2 AP1S3 LPAR3 NPHP1 ANAPC4 SNCA SOX2 FGFR1 MCF2L LIG3 TNPO1 PTPRC NOD2 GPANK1 BRD7 PRMT3 CBL UBA52 H4C13 GNA15 CDC6 ANXA3 OAS1 F5 POLI HDAC6 GFRA3 ARHGAP45 TRAF6 SH2B3 GHRH ARAF PPBP APOA4 INSRR KAT8 TXNIP PGRMC1 CD40 SDC4 IGFBP3 APBB1IP PHB2 BUB3 DPP4 FZD1 PSEN1 CYP2J2 AP1G1 POLR2A EIF4G2 ZIC2 FLNC ESR1 CYP3A5 HSPA1A DSP STRADB GTF2E2 SAR1B TLR4 SH2B1 PREX1 F2RL3 EDN1 SREK1 H3C7 HDAC1 PLN GNAO1 IDE CHFR PLA2G2F CYP2E1 SHC3 RETN ITK ELK1 EPHA7 MDM4 CALM2 LIF TOP2B FZD3 F13A1 CHD7 ENAH HSP90AB1 PRIM1 DNM2 MADD MAP3K14 CHEK1 PRKAR1B RNF8 YY1 IRF1 C3AR1 MYL5 GHRL DGAT2 ARRB1 FRS3 WRNIP1 CCNA2 SMAD7 GPAM FGF9 DKK1 TNFRSF10B JAK3 SIRT4 HCK PPP1CA CAMP PRKAG1 BUB1 HLA-DQA1 RNF31 PDPK1 ITGAM VLDLR EPHA3 KISS1R LAMA5 CDH1 GPIHBP1 F3 H4C8 BDKRB2 ATP6V1H GALP LPA STX4 RAD51 IRS1 CDK9 GTF2I REG3A PRKAG2 MED13L FOXM1 TAF11 RFXANK RPS6KA1 CDC45 CD9 CCR1 MUC1 TCF3 REL NR2E1 NID1 TIMP3 SEC24A DCTN6 ATXN1 NRG1 PLCB1 ESRRB ACSL5 PDK4 MED23 ALDOA ATG101 TNNT2 GP6 ANGPT2 NR5A1 CAMKK1 F2RL2 SC5D MAP2K2 CCKBR EPHA2 TSG101 CTSL PIM2 CHRM5 ALDH1L1 LAMA1 ITGA6 BCL10 AKT2 PLXNA1 SDC3 PROK1 LGALS3 LYVE1 EIF2AK3 RNF146 PLIN1 DPT CREB1 FGF1 CCR10 SIRT7 SCARB2 LRP1 SIRPA NOG RHOA SHC1 IDS GBP2 H4C16 CYP26B1 MED24 UBB TRIO SORT1 SP100 CDKN1B PIK3R1 IKBKE EXOC7 FBLN1 PIK3R2 PHF20 NTRK3 PRMT2 LAMB3 PLIN2 H3C15 GFI1B CASP8 PSMB2 PKD1 KDR JAK2 ATAD2 HLA-G FABP4 STAT3 LYST OAS2 TNC LNPEP PDGFB CD28 IL13 CSNK2B TBC1D25 PHF1 SIAH2 BMI1 H2BC14 RORA RAC2 AVPR1B TP53BP1 DOCK2 H3C14 UTS2R YBX1 JMJD6 FGFR2 VDR PLXNA2 HYAL2 CALM3 CD86 MLLT1 CYSLTR2 HES1 ARHGEF7 PDGFRB RARG TXK WNT11 HBEGF CDK7 PFKFB3 ACTC1 ATF6 PDP2 NUP153 CANX IGFBP5 H4C11 GATA5 PMF1-BGLAP CXCL5 BCAR1 PARP10 SVIL XPA ATG7 FOS ILK PTN ADIPOQ JAM3 KPNA1 SELL MAP3K5 GAPDH SST RAP1A PPARA IGF1 NACA PPIA EFNB1 TNFSF10 PPARGC1A DYNC2H1 TNFSF13 RB1 IKBKB ZBTB7B KLF5 MAF DYNC1I1 HK1 MARCKS CIITA CENPA DAD1 TGM2 MYOD1 ADAM10 ARHGEF1 ANP32A PLXNA3 CDC16 TIE1 KRT1 PTPN11 DOK5 RYK WDR1 MAP2K6 SREBF2 DAPP1 GPR132 HCRT MTNR1A CCL25 BLK CD81 AP2B1 LMNA HABP4 CCK GPR68 COPS5 POMC NCK1 RBBP4 S100A7 CSF2RB HTR2B VAV1 SNW1 FCER1A PIK3CB PROS1 KRT19 PDIA3 H3C13 IL6 PDCD6IP MAPK10 CD247 DIO2 NPM1 NFATC2 TRPV1 CSNK2A1 COL14A1 AKT3 PSME2 SRY TBXA2R JAM2 IL1B XCR1 EGR1 SERPINA1 PKN2 CAV3 NR2F1 ACSL4 ARG1 KIT CP MED17 HCLS1 SQSTM1 ISG15 NFATC3 LIPE BRD4 PLA2G2D BRCA1 AGRP LAMB2 TLR2 MMP14 PRKACG RHOV PKLR SMAD3 HELZ2 WEE1 OPTN APC CCL3 CA3 G3BP1 FDFT1 BCL6 PIK3R5 MED18 NMBR IL2RB C5AR1 ZIC1 UNC119 VCL TAF1A MMRN1 UBASH3B APOA5 CHD4 SHC4 EMD SPTBN2 PLAT PDHA2 LCK MAPK7 PRKCG FASLG GHSR SFMBT1 ZNF384 PRKD1 S100B LRP6 GJA1 MAP4K1 TYROBP PLD1 LTB4R2 TJP1 ANXA6 JMJD7-PLA2G4B MED6 HDLBP STAR NFYB RAP1GAP SGK1 UBE2I VAV3 APOB FN1 BTK ABCD3 ARHGAP39 SNX2 CD3D GATAD2B GAST MYH7 NOX1 DCTN4 MAPK3 TBL3 CCND2 PLA2G4A GNG4 JUN ST3GAL1 ITGA2 CX3CR1 ACOX3 PRKACA RAC3 MT-CYB PAK2 IL3RA LDHA IRF9 TBC1D3F POSTN EDN2 BLNK FFAR1 AIRE ACE MCM4 OXTR CD83 IGF2BP1 RABGAP1 ACOX1 ITGA5 PAX8 NSF CSF1R LCN2 NFKBIA CCNB2 SEC24D IL1A H4C5 STAM2 CYP2A6 HGS NCOA6 ARHGEF11 CPT1A PLA2G2C BNIP3 CDC20 TRAF3 DHX9 TBP TSC2 YAP1 GPRC6A EPN3 YWHAG H3C3 CASP5 MAP4K4 PSME3 BRPF3 CHRM1 TMOD1 CXCR3 RCC1 EZR PLA2G1B CAMK2B CD46 FZD8 SIK2 TYK2 LGALS1 COL11A1 H4C4 GAP43 AKT1 SMURF2 SRGN MAP3K13 SLA2 SLC35G6 NHERF1 FTL PLA2G4B TNF TGFBR1 SOCS3 PML DHCR7 TOPORS NAMPT H2AC19 CD14 TAB2 CYB5B DLAT ANK1 SEC13 FZD4 ADIPOR2 CTSA MED11 BRD2 BCL2L11 TM7SF2 EGF EPN2 PROKR2 CYP51A1 BAIAP2 RAD51B AP2S1 CTDP1 NFYC CHD1L ACTA1 CD3G SRFBP1 RAF1 CXCR1 KLF6 MITF BCL3 MED28 MCM5 HIRA CSN1S1 ZBTB17 PDK2 GATA4 H3C2 NR2C2 RHO ARHGAP35 DCTN2 PSMD8 HTT LDLR COL7A1 DCTN5 BIRC2 SIRT5 PXN CEBPB PPARG CFL1 TACR2 FOXL2
Column: 12263_2014_439_MOESM6_ESM.xls-Metabolic_state-displayLabel
Caption: Supplementary material 6 (XLS 3479 kb)

Paper: PMC4252261 (part 1 of 2)
